Paper: PMC9056230
Source: Rummagene, which extracts columns of genes from supplementary tables. Genes are given as human symbols even where the study used another organism, and not in the table's order.

Column: ECAM2022-5821829.nxml--Gene_name
Caption: input into the DisGeNET database to acquire the protein class of genes according to **Table 4**  Information of selected the top 6 Hub genesAKT1TNFPPARGADIPOQAPOBNOS3
Genes (6): ADIPOQ NOS3 APOB TNF AKT1 PPARG
